Paper: PMC3823477
Gene lists read by software from the paper's tables and supplementary files (Rummagene). Names were converted to human gene symbols, whatever the organism studied; row order is not kept.

Column: jcmm0012-0145.nxml--Cytokine
Caption: posttranslational modifications playing a pivotal role for the final biological action of cytokines [154] (**Table 1**)  Main transcription factors (TFs) involved in glucocorticoid regulation of cytokine gene expression and actionIL-1IL-2IL-4IL-5IL-6IL-12IFN-γTNF-α
Genes (5): IL6 IL1B IL5 IL4 IL2
